Paper: PMC8329650
Gene lists read by software from the paper's tables and supplementary files (Rummagene). Names were converted to human gene symbols, whatever the organism studied; row order is not kept.

Column: DataSheet_1.docx-0-Gene_of_interest
Caption: molecule 1 (DNAM-1), and MICA were purchased as Assays on Demand (Life Technologies) ( **Supplemental Table 1**)  Click here for additional data file
Genes (5): CCL19, CD226, HPRT1, KLRK1, MICA
